Paper: PMC11861501
Gene lists read by software from the paper's tables and supplementary files (Rummagene). Names were converted to human gene symbols, whatever the organism studied; row order is not kept.

Column: 43556_2025_Article_251.nxml-Table_1-Driver_mutations
Genes (10): KRAS, MET, ROS1, ALK, YAP1, TP53, EGFR, MYC, RET, MMP13
